Paper: PMC3588604
Source: Rummagene, which extracts columns of genes from supplementary tables. Genes are given as human symbols even where the study used another organism, and not in the table's order.

Column: NIHMS50446-supplement-5.xlsx-Table_S1a_Hits_followed_up-Gene_Symbol_Dharmacon
Caption: was no correlation between the CD8 constructs and MHC-I (R2 = 0.01) (Figure 2d). **Table S1**
Genes (177): CHAF1A TDRD1 MED25 BTBD2 NOP53 FKBP3 SURF1 ZNF41 ANXA6 IFFO1 ANLN CYP39A1 EHD4 ZNF451 KIF21A TMEM208 RNF135 DEK TMEM14C POFUT1 NHLRC2 COMMD9 UBE2C GRP BPNT1 SHANK3 IQCB1 ARID5B MAP2K1 ASGR1 RXRA SLC1A3 RUVBL2 TSPYL1 PAN3 GPKOW P3H1 CSNK1G1 NFE2 PDZD8 ZNF496 MAP6 CDK10 LRRC8A FANCC NAGA NHSL3 ERH ELAPOR1 EP400 NKAP MYLK2 PPIG SNX27 ACKR5 SORBS3 TBC1D2 SLC11A2 PI4K2A BCAR3 ATF7 ANKS1A NEBL IKZF5 PVALB EYA4 KREMEN1 ATP5MC3 NDEL1 MYBL1 CCNT1 CLDN14 SUN2 ZC3H13 EAF1 SMARCA4 CSNK1E BTF3 AP2M1 KMT2E MAN1C1 HSF2 SF3B3 LMTK3 ZNF226 ZNF195 ATXN3L SFPQ OMP ITGB1BP2 SERINC2 SF3B4 HINT3 ITFG1 TKT RNF151 MSH5 STXBP2 EED NUF2 SMARCA1 DTX4 MNX1 HAX1 KCTD15 CDC5L TLNRD1 NFYA PIGK DNM2 COL9A1 FOXE1 CLIC3 RPS21 ST3GAL2 DMRTC2 ATP6AP1 FKBP10 ZNF200 PRPSAP2 PKN2 PSG6 TRA2B MSH6 ATP6V0E1 MRPL24 LST1 ZNF426 TP53I3 SRSF3 KIAA1549 ASB1 ATP6V0D1 ATP6V1F TICAM1 NDUFV2 EPB41L2 CHRD RNF44 IGSF9 HES6 CMAS SART1 LHX6 ZNF543 TRO ARFGEF1 CDC40 CLTC STARD5 PDE8B CEND1 COPE SPG7 PIGO DMPK HOXA10 ATF6B PPP2CA BEX4 SELENOW PLEKHA4 MRPL27 TTK HAP1 TMCO6 MOB3B CIB2 SNAI3 HP1BP3 FAM234B STRN3 BAK1 SLC22A15 KAT5 CASP9 ATP6V0C

Column: NIHMS50446-supplement-5.xlsx-Table_S1a_Hits_followed_up-Gene_Symbol_RefSeq_V25
Caption: was no correlation between the CD8 constructs and MHC-I (R2 = 0.01) (Figure 2d). **Table S1**
Genes (180): ZNF195 SLC22A15 PIGK ATP5MC3 ANXA6 TRIM65 CHAF1A TDRD1 TBC1D2 PPP2CA NKAP MSH5 MAP6 SLC11A2 CDK10 LMTK3 HSF2 TP53I3 HINT3 BPNT1 PLEKHA4 EED SNX27 IGSF9 ST3GAL2 TICAM1 NDUFV2 NFE2 SORBS3 ITGB1BP2 RPS21 EYA4 EP400 KIAA1549 PDE8B HAP1 SF3B4 NOP53 NFYA IKZF5 ATP6V0D1 ATP6AP1 PAN3 SLC1A3 LHX6 EHD4 PPIG PVALB COL9A1 AP2M1 ATP6V0E1 CDC5L CHRD NEBL IQCB1 CDC40 ZNF451 SURF1 HP1BP3 SNAI3 MAP2K1 TTK BTBD2 MED25 DTX4 TSPYL1 NHLRC2 ZC3H13 CIB2 ATP6V1F EPB41L2 ZNF200 BAK1 SELENOW PIGO RNF44 ANKS1A PI4K2A RXRA ANLN HOXA10 SFPQ MYBL1 ATP6V0C SF3B3 SUN2 SPG7 NUF2 HES6 RNF151 KREMEN1 PDZD8 BCAR3 BTF3 SHARPIN TRA2B SMARCA1 ZNF496 CLIC3 NRG4 ITFG1 MNX1 ATF6B ASB1 MRPL27 STXBP2 CLTC COMMD9 SRSF3 CLDN14 DNM2 ELAPOR1 CSNK1E NAGA DMRTC2 POFUT1 NHSL3 KIF21A PRPSAP2 GRP LRRC8A P3H1 MYLK2 KAT5 RNF135 FAM234B FKBP10 ZNF426 STARD5 CEND1 ATXN3L HAX1 ATF7 TMEM208 MOB3B SHANK3 SERINC2 ZNF543 UBE2C DMPK SART1 MAN1C1 TKT TMEM14C TRO TLNRD1 FANCC MRPL24 PSG6 ZNF41 CYP39A1 PKN2 MSH6 ACKR5 TMCO6 IFFO1 RUVBL2 ASGR1 CSNK1G1 COPE CMAS OMP KCTD15 KMT2E EAF1 STRN3 LST1 SMARCA4 FKBP3 CCNT1 GPKOW ARFGEF1 NDEL1 CASP9 FOXE1 ZNF226 ARID5B BEX4 DEK ERH

Column: NIHMS50446-supplement-5.xlsx-Table_S1b_Hits_not_followed_up-Gene_Symbol_Dharmacon
Caption: was no correlation between the CD8 constructs and MHC-I (R2 = 0.01) (Figure 2d). **Table S1**
Genes (277): ADAMTS7 NEUROD6 BLNK GBGT1 MANBAL DSC3 BTNL8 IRF2BP2 KLF16 AKR1C1 FCN2 TRIM34 CRYGD PAX1 PTGER4 METTL1 UGT1A4 RGS18 PSMB6 GPR17 AVPR1B CEACAM6 FRG2 RBP4 ABCE1 GAN MSX2 CGB1 KIF17 RAPGEF3 NWD2 SLC9A1 NR1D2 POU1F1 CSTF3 ANGPTL7 RPL26L1 INSL3 RXFP3 SLC39A13 PDLIM4 DTWD1 CLC KRTAP3-2 ABCF2 MTAP SLU7 HTR5A SRSF10 SEC14L4 CCS OR5K4 GPR135 OLIG3 SLC25A5 CAPN13 TXNDC12 SOX15 TDG MRTFA F8A1 LYN ACSM3 RNF5 BAGE3 RPL21 ATP6V1E1 ZHX1 FOXS1 PRM2 CNTN2 CTNNA3 APBB1 BTBD8 GPRC5D SSBP1 ZNF454 CPEB1 ARMC10 YKT6 ZNF501 ELF5 RPS12 GPR142 RPS14 RTN4IP1 LRRN1 FXYD5 OPN1LW AMY1A FOXL1 MAK LHCGR ADH4 TMEM14B SGCE GMPR2 DHCR7 CDK11B GUCY2D GLTP DOCK11 PIGZ SERBP1 DGCR6L H2AB3 PSG8 NOSTRIN ARL10 CYP3A43 NAP1L5 PSMA6 SH3RF3 NDUFB7 GREB1 ATF7IP ZNF275 SRR PSMF1 CD300C ANP32D NPBWR2 CST5 SLC36A3 NODAL IFNW1 CDK15 IRGM INSM2 ZNF582 GPER1 SPON1 RREB1 NUDT11 MT-ATP8 SPAG1 CASP8AP2 TFEB STUB1 OR6B3 MT1A MPDU1 CHMP1B SFN SMN1 SRSF1 NT5M ZNG1B KRTAP5-9 MYOM2 RLIM ZNF548 PRM1 KLHL13 FAM20C FGF1 SF1 SGCA CCN1 SLCO1C1 SMR3B ZNF16 OPA1 RASSF4 SYNE2 FCHSD1 ZNF132 RPL31 CUL7 IL18BP MRPS25 HTR1B PEX5L NTN1 MT-ND3 PREP WTAP SIPA1L3 SET OPN1MW LZTS3 EMG1 MC3R ATP1A3 NRG2 RPF1 ENDOG KIF3C TOM1 SAA2 TEKT3 LAIR1 TMPRSS5 GABRD VANGL2 ENPP7 TNIP3 CACNG6 SSPN TRIM55 KCNN1 RFPL3 CD80 LCE1C PRG2 C1QTNF8 ZC4H2 DEFB129 TPM4 EBF2 SRRM4 KCNB2 SLC9A9 CTNNA2 FBXL8 APOBEC3B CCL3L1 CAPRIN1 TBC1D16 ATP6V1B2 MYO1G IFNK ZNF473 ATP6V1D TBC1D17 F11 CACNG7 RPL5 SPP1 SEPTIN5 RCAN2 PLK4 PLEK ATM KCTD1 SUCNR1 SNRPB2 NFIX SNRPA1 DND1 LGALS3BP VNN2 HILPDA ACY3 PGBD1 CFL2 LAD1 FABP2 SLC37A2 TNXB GLYCTK PTPRH LPAR3 HMGCS1 EMILIN3 SNRPE CLIC4 TBC1D10A GPR148 MAP3K11 CTF1 ASH1L OTOF IDUA POU4F1 AZGP1 FMOD RBMX2 GPR157 ZNF215 OSM CDH16 CHRNB4 PSMC5 CEACAM7 SLC25A30 CDK11A

Column: NIHMS50446-supplement-5.xlsx-Table_S1b_Hits_not_followed_up-Gene_Symbol_RefSeq_V25
Caption: was no correlation between the CD8 constructs and MHC-I (R2 = 0.01) (Figure 2d). **Table S1**
Genes (285): HTR5A MPDU1 ZNF275 PAX1 TBC1D10A IFNK SLC36A3 CCN1 DERL1 C1QTNF8 KRTAP3-2 SYNE2 SLC25A5 BTNL8 SRRM4 KCTD1 SLU7 POU1F1 CHMP1B RREB1 CDK11A TRIM34 IFNW1 NFIX GLTP PLEK RPL31 SUCNR1 FRG2 SRR RXFP3 HMGCS1 SOX15 FMOD SNRPE CTF1 PRG2 CAPRIN1 NEUROD6 OR5B21 PSG8 TPM4 TNIP3 RCAN2 GAN YIPF2 VANGL2 ABCE1 ELF5 AMY1A PRM2 ZNF454 ADH4 OR5K4 RASSF4 RNF5 F8A1 EMG1 RPS14 SIPA1L3 GPER1 SMR3B ZNF548 CACNG7 OSM PREP GLYCTK ANGPTL7 FXYD5 GPR157 OPA1 ACY3 IRF2BP2 FOXL1 ARMC10 ADAMTS7 ILDR1 HTR1B CCL3L1 ZHX1 HILPDA GREB1 ATP1A3 MANBAL NOSTRIN OPN1MW FBXL8 ZNF501 LPAR3 YKT6 ZNF132 FOXS1 GPRC5D NPBWR2 OTUD7A CST5 OPN1LW CGB1 CCS SPP1 MAP3K11 GBGT1 TBC1D16 CLC AVPR1B KRTAP5-9 SLC37A2 GUCY2D TOM1 CSTF3 SEC14L4 APBB1 CUL7 SPON1 VNN2 OR1B1 ACSM3 MC3R OR6B3 CFL2 SET NUDT11 INSL3 CDK11B CHRNB4 LAD1 PRM1 MYOM2 LGALS3BP BAGE3 CAPN13 PDLIM4 SERBP1 NR1D2 GPR135 SPAG1 ANP32D ATF7IP OTOF PTGER4 MT1A SLC30A10 H2AB3 CDH16 FGF1 CLIC4 IL18BP ATP6V1B2 CTNNA2 SSPN KIF17 TMEM14B SLCO1C1 SRSF10 PIGZ ZNF473 PSMC5 EMILIN3 RFPL3 GPR148 DND1 NRG2 MSX2 PGBD1 ABCF2 CTNNA3 LAIR1 DEFB129 CNTN2 TXNDC12 NODAL BLNK ZC4H2 GPR17 CYP3A43 CPEB1 MRTFA SAA2 METTL1 ZNF16 MAK DSC3 PSMB6 AZGP1 SNRPA1 DTWD1 ZNF582 RPF1 SLC9A1 GPR142 KCNB2 TBC1D17 RAPGEF3 RBMX2 TMPRSS5 RPS12 LCE1C PSMA6 PLK4 FABP2 CEACAM6 CEACAM7 ZNG1B CASP8AP2 LRRN1 FCHSD1 MT-ATP8 ATP6V1D CD80 RPL26L1 APOBEC3B GMPR2 KIF3C OTUD5 SGCA KCNN1 NWD2 NDUFB7 DOCK11 ENPP7 SLC25A30 SLC39A13 CRYGD MT-ND3 IDUA RGS18 IRGM F11 NAP1L5 PEX5L UGT1A4 LZTS3 BTBD8 RTN4IP1 TEKT3 ATM TNXB SGCE WTAP NTN1 SRSF1 TDG MTAP GABRD SH3RF3 TFEB TRIM55 MYO1G SNRPB2 KLHL13 POU4F1 CDK15 LYN RLIM RPL21 SFN CACNG6 PSMF1 DHCR7 EBF2 DGCR6L INSM2 ZNF215 ASH1L KLF16 RPL5 SLC9A9 AKR1C1 SMN1 PTPRH SF1 ATP6V1E1 LHCGR RBP4 ENDOG STUB1 NT5M OLIG3 ARL10 CD300C MRPS25 SSBP1 FCN2 FAM20C SEPTIN5

Column: NIHMS50446-supplement-6.xlsx-Table_S2a-Gene_Symbol_Dharmacon
Caption: was performed in two independent experiments with 300-2000 valid cells analyzed for each knockdown (**Table S2**)
Genes (184): ZNF426 LST1 EAF1 TLNRD1 CEND1 SORBS3 PRPSAP2 SHARPIN ANLN NEBL CIB2 DMPK PDE8B PPIG MED25 CYP39A1 MAN1C1 NOP53 BTBD2 ERH ATP6V0E1 MSH5 EED ZNF451 HSF2 ATP6AP1 HOXA10 ATP6V0C BEX4 TRO SF3B4 COMMD9 SNX27 STXBP2 RNF182 COPE FAM234B EPB41L2 ZNF195 STARD5 NFE2 SRSF3 HINT3 ARID5B TMCO6 ATP5MC3 LHX6 BPNT1 SFPQ ANKS1A IQCB1 EYA4 TMC6 TTK ACKR5 CASP9 P3H1 ARFGEF1 NHSL3 NAGA ANXA6 NDEL1 MOB3B PAN3 RNF135 EHD4 CLDN14 ATP6V0D1 ITGB1BP2 MRPL27 DTX4 DMRTC2 PIGO MYBL1 CSNK1G1 CHAF1A KCTD15 STRN3 MAP6 SF3B3 KAT5 NDUFV2 TSPYL1 FOXE1 RNF44 SLC1A3 TICAM1 HAX1 KIF21A SUN2 ZNF41 NUF2 CLIC3 CDC5L NRG4 MNX1 HES6 SURF1 IGSF9 POFUT1 KMT2E CDK10 ZNF543 RPS21 ZNF226 TMEM14C UBE2C EP400 HP1BP3 MYLK2 BTF3 MRPL24 TP53I3 FAT3 IFFO1 TRA2B SMARCA4 ASB1 LRRC8A AP2M1 ATXN3L TKT ZC3H13 RNF151 FKBP3 TBC1D2 NHLRC2 RXRA ATF6B CHRD NKAP MAP2K1 ZNF200 PVALB TRIM65 FANCC ELAPOR1 PKN2 FER1L6 BAK1 ATF7 CLTC LMTK3 PDZD8 OMP CCNT1 TDRD1 PI4K2A CMAS GRP PSG6 ST3GAL2 TMEM208 NFYA CDC40 BCAR3 GPKOW KIAA1549 SLC11A2 IKZF5 COL9A1 SELENOW PIGK PPP2CA SLC22A15 DEK FKBP10 HAP1 ATP6V1F ASGR1 SERINC2 SMARCA1 MSH6 CSNK1E DNM2 KREMEN1 SHANK3 RUVBL2 SART1 ITFG1 SPG7 SNAI3 PLEKHA4 ZNF496

Column: NIHMS50446-supplement-6.xlsx-Table_S2b-Gene_Symbol_Dharmacon
Caption: was performed in two independent experiments with 300-2000 valid cells analyzed for each knockdown (**Table S2**)
Genes (77): KIAA1549 POFUT1 MNX1 RNF151 MSH5 TMCO6 ATP6AP1 SHANK3 COMMD9 NHSL3 SF3B4 ZNF451 BAK1 LRRC8A DEK SFPQ PDE8B TMC6 HAX1 NFYA ATP6V0C CIB2 MRPL24 KAT5 MAN1C1 ASB1 FOXE1 FKBP3 ATP6V0E1 ATP6V1F SERINC2 ATP6V0D1 CHRD NOP53 SUN2 PKN2 ERH UBE2C ARFGEF1 SHARPIN SNAI3 ATP5MC3 CLTC NDUFV2 ATF7 NFE2 HOXA10 ASGR1 TBC1D2 NUF2 GPKOW DNM2 ACKR5 SRSF3 CCNT1 SF3B3 EPB41L2 GRP CLDN14 CYP39A1 LMTK3 EP400 CLIC3 RUVBL2 CDC40 SPG7 ELAPOR1 PAN3 CDC5L SMARCA1 FAT3 RPS21 FAM234B PDZD8 AP2M1 NKAP SART1

Column: NIHMS50446-supplement-6.xlsx-Table_S2b-Official_Gene_Symbol
Caption: was performed in two independent experiments with 300-2000 valid cells analyzed for each knockdown (**Table S2**)
Genes (90): SART1 NHSL3 RPS21 ATP6V0E1 FAM234B ATP6AP1 CLIC3 ELAPOR1 TMC6 ARFGEF1 KAT5 CYP39A1 SHARPIN TMCO6 DEK PAN3 ACKR5 DNM2 BTBD19 SFPQ MNX1 GRP ATP6V1F MILR1 CHRD PDE8B YAE1 FAT3 FKBP3 USPL1 ATP6V0D1 CLTC RHBDD3 UBE2C COMMD9 RUVBL2 CDC40 SMARCA1 ATF7 SPG7 NFE2 TBC1D2 NAA60 POFUT1 SNAI3 SF3B4 PTRHD1 ERH BAK1 CIB2 ZNF451 LMTK3 EP400 MAN1C1 KIAA1549 NFYA ASGR1 ZG16B RNF151 CCNT1 CHTOP ATP5MC3 EPB41L2 NKAP VWC2L SUN2 PKN2 SF3B3 ATP6V0C CCDC92 CDC5L NOP53 HAX1 HOXA10 MAK16 AP2M1 FOXE1 SERINC2 GPKOW PDZD8 MSH5 ZFP57 LRRC8A MRPL24 NUF2 SHANK3 CLDN14 ASB1 NDUFV2 SRSF3
